Gene lists read by software from the paper's tables and supplementary files (Rummagene). Names were converted to human gene symbols, whatever the organism studied; row order is not kept.

Genes (7): CSK, INPP5D, PTEN, PTPA, PTPN11, PTPN12, PTPN3
Column: ijms-20-05821.nxml--Protein
Caption: cell activity, small molecule inhibitors of SHIP are currently being studied as cancer immunotherapies (**Table 2**)  Phosphatase/kinase intracellular checkpointsSHP1SHP2PTENSHIPPEPPTP-PESTPTPH1PP2ACSKDGKαDGKζ

Paper: PMC6929154
